Paper: PMC7523187
Source: Rummagene, which extracts columns of genes from supplementary tables. Genes are given as human symbols even where the study used another organism, and not in the table's order.

Column: v1.xml-Table_1-Nearest_gene
Genes (7): UGT2A2, PRPSAP1, WWC1, GABRG3, AKR1C3, MAGEC1, FST

Column: v1.xml-Table_2-Nearest_gene
Genes (18): CHMP4C, IFNL3, GMNC, HOXD3, PAX8, ACOXL, PLEKHM1, SKAP1, RSPO1, BNC2, LAMA3, TIPARP, MAST4, HNF1B, TLL1, BABAM1, TERT, ABO
